Gene lists read by software from the paper's tables and supplementary files (Rummagene). Names were converted to human gene symbols, whatever the organism studied; row order is not kept.

Genes (2405): CNTN3, B4GALT1, WHRN, RAB12, PACSIN3, FAM171B, LGMN, HMCN1, CD9, GPR37, SLC16A2, NAP1L3, SQSTM1, OR1L8, TMEM35A, ARMC5, PRKG1, LARGE1, TBX18, RASGRP3, DEFB128, GCNT4, FANCB, KIRREL1, PFKFB3, TLR3, TMEM171, ANKRD1, LAMB4, DEK, SETDB1, RNF34, NCAM1, OSBP2, PCOLCE2, RPS6KA2, CLTCL1, ACP5, SDR42E1, SMAGP, GABRA6, SNTB1, FNDC10, SH2D5, PLGRKT, ITIH3, MMP19, EVA1A, CPT1C, SHROOM2, COL6A1, TCF4, PIM2, TAF6, PEX13, TICAM2, SH3GLB2, SETBP1, FBLN1, CBX8, CPPED1, STEAP3, KCNS3, PNPLA3, PDPR, HTR2A, MTHFSD, ATF4, RPTN, SLC24A3, CD14, UBL3, KIT, NCAM2, PDXP, CAPN3, SESN2, HEPH, KIRREL2, MSLN, NFKBIZ, GLIPR1, TSPAN10, SHOC1, B3GALT2, PLEKHH2, STARD10, FBN2, KCNMB4, TUBB, GPN3, IRX5, TBX2, COPE, ZNF883, AOX1, MDGA1, HOXD8, RAB36, OR8G1, WWC3, KPNA6, XDH, MOG, RBPJ, INKA1, PODN, PLAT, GLB1L, H1-2, ELAPOR2, FPR1, MICAL3, GUCY1B1, NR4A2, FRMD6, LRRC45, HOXB4, DUSP6, ABCA5, SLC39A12, RPS27L, NLRP1, OR6X1, GOPC, SRC, EPB41, OSR2, TDRP, PRR16, LILRA6, KERA, PTGFRN, PDE4DIP, PNPLA2, CES3, KIAA1958, LGALS3, CHST1, PLEKHM3, IL36RN, LAMA2, HYCC1, CLDN23, KAT6B, SEMA6D, SKIL, TNFRSF10A, LGR4, PLPPR2, CASP4, THY1, RNF166, DBNDD1, SECTM1, EHBP1, PCDH9, TBCK, TMPRSS11F, RASSF5, RAMP1, LDB2, ERICH6, PPP2R1A, BLID, MOV10, G0S2, SLC16A7, RTN1, OGT, MYBPC3, BMAL2, CDC42EP3, SCAF11, PRKCI, ZNF577, PRDM2, DYNC1H1, SBF2, IMPA2, CHCHD7, C11orf71, DNAJC6, SYNE1, PTN, MTCL1, LY96, FKBP8, SLC16A6, MVK, SMOC1, NKD2, INTS3, TCP11L2, IRF2, MLH3, KYNU, MMD, TNFSF11, KCNC4, RBM14, TCF7L2, GNL1, PPIC, DGKH, COL4A2, LOC728392, TCIM, SHB, NREP, DDX19B, HMSD, IL17RA, FBP1, PSG5, LGALS3BP, ZNRF2, SORBS2, MAGI2, ADGRL2, HIPK2, DUSP23, CDC42EP4, RUNX3, CEP89, PLA2G4C, DEPTOR, ACKR2, ZDHHC9, XPC, TBC1D2B, ZNF639, ARNT2, SRD5A2, COQ8B, PRCC, IZUMO1R, ZHX2, HOXD13, GLI4, GARIN5B, CYGB, XPOT, TBC1D21, PRKAG2, SNAPC1, SYNPO, GRP, PRPS1, CYYR1, RNF152, ZFHX3, KCTD12, PFKFB4, TAB1, NAA60, SLC18A3, CCDC80, HOXA1, SAMHD1, NKTR, SNAP25, GYS1, TM4SF1, CCDC152, H1-8, CNKSR3, EXOC6, ANKAR, PRTFDC1, SWAP70, CSF2RB, WLS, SIRT2, TAFA5, CHSY3, SATB2, VMP1, TGOLN2, SDC1, SCN9A, FGF2, MTHFD2L, LRIG3, DDIT3, CHST2, CDH6, CPEB3, UBALD2, GADD45A, CEP152, CYP51A1, MCL1, CHI3L1, TBR1, NCOA6, KLF2, MXRA8, PACC1, GBP2, CDCA4, TCEAL7, GALNT12, KRT34, GCSH, ESM1, MTPAP, ACTC1, LRRC23, PTAFR, GADD45G, SEL1L3, MED16, TMEM44, ZNF302, SFRP2, EPB41L2, RAB27A, FBXO21, RRAGD, EDIL3, CAPZB, HTR2B, GRAMD1C, CACNA1E, XRRA1, HTR7, TFEB, TIAM1, HCLS1, TMEM154, TACC1, ZNF326, PGLYRP1, PHLDB2, LRP5, GYPC, MYEF2, KIF3A, ATP6AP1, DOCK4, DAP, SERINC4, GDF5, CPSF6, LRP8, MTHFD2, FBLN7, ELK1, LRRC2, CALD1, NAIF1, TMT1A, ELOVL2, HOPX, PDE7B, MT1HL1, COMP, TBX3, GMPR, ITPKA, ZNF804A, SLC8A1, MSMO1, BLVRB, B4GALT4, TC2N, AK9, RBPMS, SLC7A7, ENPP2, AIM2, ISCU, SNCG, COL8A1, TAFA1, NIBAN3, NDUFC2-KCTD14, OAF, GABRB2, CORO1A, MMP3, C12orf56, DOP1A, SESN1, S100A16, SPRY4, UCN2, IL15, NPR3, NRN1, CCN2, TRABD, OR1D5, EREG, BEST2, DSE, TEC, FAM107B, NIPBL, CD163L1, TKTL1, EXTL1, PRLR, ATOH1, TCF21, NSMF, CFAP276, CNN1, PPFIA3, MINDY4, SLC4A2, PIK3CD, ADISSP, ALX1, RNF167, TBX15, SMIM43, SLC4A1, EEF1A2, TLR9, DLC1, GCLM, TRIOBP, CLDN11, STK32B, SAV1, ATP6V1G3, RAB43, CASP1, MALL, CHL1, MAPK3, DYRK3, STMN2, HDHD2, SEZ6L2, NPW, KRT31, RHOJ, NBEAL2, DAW1, ETV1, RAB38, ANGPTL4, CDX2, UQCRC1, HSPG2, GPX4, RPL37, FBXL22, PEG10, VAMP5, ST6GAL1, MACF1, ADRA1D, CPLX2, TSC1, CPED1, GDI1, NT5E, MLPH, PRKAB2, PMEPA1, CCDC148, MAMLD1, PHOSPHO2, GCC2, ADD3, NDUFV3, FRY, LOC101059915, NR5A2, SERPINB2, CSMD2, CREBRF, HRH3, IRS1, SPON2, RHOBTB1, EDEM1, TRIM16, EBF1, KCNU1, ZNF567, DOCK9, APCDD1L, NCOA1, NHS, SRPRA, CPXM2, FLT1, NAGPA, DPYD, BPNT1, HLA-DPB1, MEIS2, CDK6, BRS3, TSHZ2, CCN5, FAT1, TUFT1, DST, LOXL4, LEP, TRIB1, STXBP6, TOM1L2, ANGPT1, ADM, GPR160, EBF3, MT1B, HPCAL1, ARHGAP12, CHML, GPR39, UBAP2L, PMF1-BGLAP, ADAMTS4, ADA, SMIM3, NIBAN2, NFIX, PRDM8, NOL4, DUSP16, CTH, INPP4B, H2BC26, CIMAP3, MCRS1, FCSK, CHRDL1, SETD2, DLG1, BOD1, MYO10, THRB, TOX2, ABCC4, EBLN1, GSC, SLF2, TMEM158, LRRC31, RSPH6A, ADGRG6, PSG8, SLITRK1, SERAC1, KCNQ5, MEIOSIN, NUDT13, REG3A, TLCD4, LYPLA1, PLCB1, ZBTB7A, ARHGAP28, GCSAML, NFIL3, RGN, PAK1, SH3RF3, QSOX2, ELK3, PRKAR2B, YIPF2, HLA-DPA1, FRAS1, KLHDC3, ADORA2B, MAFK, RBP1, SPRY2, CEACAM3, APOA1, ANO3, DNMT3A, IRAG1, CD6, ZBTB7C, SERPINI1, VSTM4, CDO1, LRP10, MARCKSL1, HVCN1, CFAP263, C19orf73, CCDC146, UHRF2, ADAM33, PDE5A, FBLN2, MGST1, FGD6, ALG3, NKIRAS2, FAM151B, SLITRK6, TM4SF20, C22orf15, POFUT2, MOCS1, NPFFR2, NF2, TAS1R1, UBE2B, CCDC59, BMP8B, CXCL8, ATP2A2, ARHGDIB, MT2A, MICALL1, APOL1, CFAP184, WSB1, TRABD2A, SH3KBP1, ADGRA3, CHRNA10, SLC25A4, TGFB3, ITM2C, GABRB3, IDH1, METRNL, ARHGEF6, CMPK2, STK17B, GNAI1, GXYLT2, IFIT1, ITPR1, SHC4, DMP1, NR6A1, NUCB1, PGS1, LRRC32, GASK1B, CCDC71, NTN4, NRG1, TTYH2, BMP4, UTP25, ADAMTS1, RIIAD1, ZFHX4, DIO2, FABP4, METTL9, CDKL1, CACHD1, SCG2, COXFA4L3, CCN1, SLC3A2, CFAP251, STAC, FAP, ADAM19, MYH3, ADRA2A, CCDC86, IFI44L, ZDHHC5, FRRS1, SPTSSA, CYP1B1, PLCL2, BMP3, ARHGAP26, NETO2, FLOT2, PDK4, HOXB7, HAS2, OR7E24, POU2AF1, MBNL2, LURAP1L, ENPP4, SLFN11, LCE6A, RASL12, GIPC2, CHMP1A, OR6C74, GTPBP1, DVL2, DUSP14, FLVCR2, GCNT1, ARAP1, IL4R, PXDN, FAM13B, ANXA3, TNFRSF19, CAMKK1, PLOD1, GTF2A1L, SELPLG, USP32, ZNF501, RBKS, APCDD1, CDH2, PTGS2, ANKRD34A, SPAG9, GK, BFSP1, ATP2B4, SLC7A2, RARB, SRPX, ATP6V0E1, ATP6V0E2, MROH2B, EFNB2, FMN1, SELP, SLC25A27, AGFG2, CCDC102B, NHSL1, RGS20, CSTA, ITGB3, MMP14, PCED1B, LDLR, IL24, TAC3, AKR1C2, CAMKV, GALNT5, PRR5L, POLD2, CCNA1, DNER, GSTM4, EPYC, AQP1, SYT5, ANKRD30B, ACER3, LBH, KIAA0232, ELL2, PNKD, ITGA2, HNF4G, ZDHHC14, TMEM47, SLITRK2, LY6G5C, EPS8, LRIG1, ANKRD2, FADS1, F10, MCC, KAZALD1, C2orf68, TBC1D2, MIER1, FKBP1B, FAM167A, HK2, KRT71, IGFBP4, COL11A1, LIPG, SLC35D2, ROR1, IFNAR1, SNCAIP, PSMC3IP, TTLL9, PMAIP1, DENND3, FIGN, COL4A6, CYTH3, PLSCR4, CDHR5, SLC6A9, ADGRA1, ERRFI1, MOXD1, PPCDC, DNALI1, CYS1, KIZ, GALE, RABEP2, HGF, TSTD1, ACVR2A, LETM2, NAPA, EPGN, GPRASP3, DOLPP1, PEAK1, GYPE, S100A4, TMUB1, BTN2A2, TM4SF18, SLX9, AGTR2, NES, PIM1, NACAD, ZNF510, SLC35D1, LRRC74B, TOR4A, INO80E, ALDOC, S100A8, TRIM59, C1orf53, DGKA, SYNGR3, MKS1, ACOX2, TENT5A, ANO2, DOK1, GNG7, CIMIP2B, IFI44, ABHD12B, CYRIA, DGCR2, VSNL1, SH3GL3, SKAP2, IGFBP5, FKBP1A, KRT19, PSEN2, HSD17B2, SPINK1, TM9SF4, CLCN5, DISP3, ULBP1, PPP1R9B, BAMBI, BFSP2, PSAT1, CLMB, DHRS3, ICAM1, LYPD6, GUCY2F, MCUB, MRAS, ZC3H12C, MEDAG, EPHA5, RNF123, KRT80, ABTB3, RNF38, ETV3, NPC2, SEMA3A, HS3ST1, GSTM1, GALNS, IRF1, PLAC9, PIK3R3, KCNK1, DPP9, OPCML, IFITM1, BOP1, TAGLN3, PTCH1, U2AF1L4, COPS7B, SLC48A1, PRKCSH, ZNF827, CHPF2, GLRX, MAN2A1, CACNB4, ZNF91, CLEC11A, HLA-DQA2, GIMAP2, RPL27A, SMC4, KLF5, FSIP1, MTSS1, WFDC1, TGM2, ARSL, TARDBP, RAB3IL1, NMNAT2, XG, KLF7, GLDN, TLCD2, MKNK2, DNAJC16, UNC93B1, RCBTB2, REV3L, SMS, ACVRL1, ADAMTS5, CLDN16, LTBP1, LDHD, AAK1, SHC1, GDF6, RNF144B, RIPK3, ATP8B1, ZSCAN1, XKR4, TBC1D3, LDLRAD2, DPF2, WEE1, EFEMP1, ABCC9, C2CD5, EVI2A, NR3C1, GSTM3, CHST11, DEMA1, NDNF, IGF2, MMP27, MOCOS, EDN1, SPATA2L, CD82, PDE1C, LMLN, RBP7, GAD1, LMO7, ZYX, PTPA, ALKBH5, KCNK2, EXOC6B, PSPH, GRM8, SCN5A, ANO10, RDH10, TCAF2, KCNE4, ZBTB34, RTL8B, BEX1, HMGCS2, NEK11, FOXF1, ARSK, AZIN2, SFRP1, UQCR10, CLPTM1, MOK, RGS2, TRAM2, RPL34, IRX3, GAS2L1, C6orf118, PHACTR2, XKR8, TWIST1, PTGR3, MT1H, GPC1, ZFP36L1, HHIP, PRSS50, TMTC2, HACD2, SH3RF1, PID1, FBXW9, CHRNA1, SCGB1D2, PRXL2A, TFF1, EFNB1, HMGCLL1, ANK2, AP2S1, NR5A1, ACD, HLA-DRB1, OPN4, ANKRD18A, EML3, CD24, ZNF689, SLC14A1, TGFBI, SYCP1, CHST15, TDRD9, BARHL1, EDA, PITPNC1, ITGA7, KRTAP1-1, PCDHAC2, MMP8, DMBT1, RNF175, NQO2, KRTAP2-3, LRRC17, ZNF518A, F2RL2, AREG, TBC1D8, NUP98, CCN6, ID1, PTPN1, KRT35, SEMA6C, ZNF736, OR2L2, ZSCAN16, PSG3, THOC6, THBS1, MCTP2, SMCO4, MYH6, MBOAT7, MBOAT2, CUX1, TNS3, LIN7A, TDRD1, CRCT1, DLK1, OR2T2, FBXO32, ARHGDIA, GADD45B, RHOQ, FOLR3, NKX3-1, HTR1D, GYG2, PLXNC1, PNP, DNAH10, EIF2B3, SPATA13, GPRC5A, RGS6, APOL6, FMO4, ITGBL1, BDKRB1, TRIL, CLU, WBP11, ZNF404, LEAP2, CFAP144, KLK7, SLC16A4, CAMK2N1, HLA-DMA, SMAD9, TMEM131L, TNS1, THEM4, OR2AK2, AKR1C8, SLC68A1, MECOM, SLC7A6, ISG20, MAGEB10, TLN2, ULBP2, BMP2, TGFBR3, HERC5, THEMIS2, SEMA3D, CDH13, FAM180A, PTPN3, ABCB1, STK26, BCL7C, PYGB, OSBPL10, ACBD4, RNF157, PTGER2, PRDM5, STAMBPL1, GMFG, ST3GAL2, TCEA1, CRLF1, PFN1, FCRLB, PRSS12, KXD1, PCDHB7, PCSK5, MPHOSPH6, ZIC3, YPEL3, RND3, IRX2, TCF12, PRICKLE1, STMP1, JAG1, THUMPD2, ZBED3, TMEM39A, TNFRSF10C, NCSTN, INHBA, MAP2K6, DDA1, ZNF121, CPZ, ADGRL4, NDN, SINHCAF, SETMAR, CRIM1, JCHAIN, EMP3, SUOX, ARMH4, COL10A1, ATP13A3, PDE8A, VGLL3, CNIH3, DDX39B, IL19, PKLR, SLC5A1, NRTN, TAPT1, BLTP3A, ADAM12, EPSTI1, CEP68, AAAS, EID3, CREG1, EXTL2, BICC1, DIO3, SLC35D4, ITPRID2, NINJ2, DNAJC5, SIAE, ZNF106, GULP1, CLEC3B, FOXQ1, MED30, GALNT7, TLE1, TXK, KLHL11, GPSM2, PHTF1, JUP, ZNF543, GCKR, CD276, SCPEP1, RNF187, SP7, FUCA1, MPP4, LRP4, SUPT3H, WWTR1, SAMTOR, LIN28B, CANT1, AKR1C3, DPYSL4, MYF5, FGF7, CAMKMT, LPAR6, IL20RB, APOD, RGL1, EHD3, CD244, C19orf47, MSX1, PDGFRL, C1QTNF3, TSPAN12, PHLDA1, ALDH1L2, ALCAM, BEX4, PKP4, HS2ST1, ACTG2, IRF3, KRAS, MPG, ARHGAP31, HSF1, ZNF782, XAF1, TEF, TSC22D2, MVD, OR10K1, C11orf87, OGFR, ANO9, SOX30, PLEKHA5, BEST1, KARS1, DCN, RNPC3, ANTXR1, TGFBR1, PDCD6IP, SRGAP3, ISYNA1, NIM1K, SYBU, DMD, ABHD2, SLCO2A1, SOAT1, ANKUB1, PDLIM7, ANOS1, PRRC2A, TRERF1, SPRY1, RAB27B, CABLES1, BPIFC, MXRA5, PAWR, LIMCH1, ZNF33A, CST3, CA7, CCDC187, PARVB, UBFD1, VPS9D1, INSL3, TMEM214, ZBTB41, TMEM51, DPP4, CNTRL, BMP6, HOXC5, SPACDR, SLC2A1, ZNF385D, DNASE2, UBA1, ZNF880, TPH2, KLF10, SLC35F2, AMIGO2, MLIP, NEK7, TUBA1A, SH2B3, CCL2, PER3, QPCTL, ATP10A, SLC25A37, SPRED1, AHNAK2, TIPARP, UTRN, SNAPC3, NKX2-6, PDPN, SLC38A4, TMEM100, MLF2, TIMM10B, SHKBP1, GANAB, HES4, PMP22, KCNK15, FOXN3, REC114, OAS3, RBBP8, TRAK1, OR52E4, TRPV2, RGS17, STEAP1, IFNGR2, WWOX, SHISA5, MAN2B1, SREBF2, RIMKLB, FAM110B, ABI3BP, EMX2, PCGF1, ACAT2, CHTF18, CD1D, OR13F1, BACE2, MAP7, DRAP1, C15orf61, MAN2A2, TBC1D19, RBM33, KRT7, OR1S2, PLXNA1, SMAP2, LIMA1, DHCR24, SH3PXD2B, ATL1, ZNF425, PDK3, ZNF594, CTNNBIP1, GSAP, TBC1D10B, EBLN2, ODF2, PDZK1, PLP2, PTGDS, ASPNAT, AVIL, DPT, CYB5R3, F3, PLD3, TBC1D13, PDK2, SAMD11, MAB21L2, FAM20A, SELENOO, CHCHD5, SDC4, OCIAD2, MXRA7, GABRE, MMP7, EDARADD, ANKH, WNT9A, XYLT2, NRSN1, CEP95, CPE, HSD17B14, PTPRU, KIF5A, TOX, OR5A1, LACC1, DSP, CXXC5, GABPB2, USP5, CHRNA5, B3GALNT2, MBTD1, RC3H2, MIMS2, GPX5, ANKRD7, SYT1, PATJ, HDGFL3, SYCE1L, PRKG2, NDOR1, RECK, STOM, C1QTNF9B, CDKN2A, ASPHD1, PDE1A, ITGA3, CCL20, EPHX2, PLK2, TNIP3, MCU, IGFBP3, SMARCE1, ERO1A, ANAPC2, GPSM1, NR1D2, CSNK1D, FSD1, MPV17, DNM2, KAZN, ZDHHC8, TCF7L1, MATN2, BIN1, SERPINB8, PHKA1, ADCY1, DNAI3, PLAU, CHMP2B, C3AR1, SEMA4A, OXTR, ANKRD35, ERP29, DENND2D, SLC18B1, PCDHB10, LIMS4, L1TD1, FLNB, RBMS3, POSTN, CRACR2A, CBLN2, CACNB3, TAS2R5, DDAH1, OR5D18, PDE7A, MTURN, SSTR3, HDAC5, CBX7, CLUL1, UTP20, RIPOR3, PRSS35, MAP1B, KCND1, FCGBP, RNF112, OR4A5, GAS6, RGMA, SLC36A4, GPR65, CSKMT, ZDHHC18, ZDHHC2, C4B, STX5, AP5B1, ARVCF, TMEM39B, GNAI2, WNT16, IKBKG, CCDC181, ALDH9A1, FNBP1, NRSN2, LRRTM2, RSPH9, SHISA9, ALDH1A3, U2AF2, HOXB2, OR4C11, RSPO3, EPAS1, ZSCAN18, SERPINB9, RCAN2, ETNK2, CMTM7, CLASRP, FANK1, MGME1, CD300C, CDCP1, PGRMC2, PALM, ERAL1, TUBA3C, CENPF, RHOB, MACROH2A2, PRF1, MEGF6, HOXC10, TRIM22, PABPC5, PPARG, FMO5, KCNJ6, ECM2, SYCP2, TMCC3, LNX1, GLS, ZNF441, IFI30, FZD1, DNAAF11, LRATD1, JHY, FAM13A, MCCC2, SPTBN1, TFB1M, WASF3, CORO6, FHAD1, HTRA4, SUCLG2, BSDC1, ACSS1, PCDHB2, LUM, SCAP, TRIB3, FKBP5, KIAA1755, TSPAN9, TFAP2C, NUMB, CHRNE, OCA2, ANLN, GRM7, RASIP1, FNDC3B, NETO1, RAB11FIP1, CARD19, FST, JAM2, ZNF485, PLPP3, ERBIN, CCNL2, SLC16A3, IFIT2, EMP1, DZIP3, DKK1, FAM20C, CXCL12, FAS, GRTP1, SEC14L2, ZNF233, RCOR3, STAT1, RIN2, PADI3, MFSD12, PSG2, FBLL1, CFAP96, CDH5, LMBR1, TMEM200B, SAMD12, CHRNA9, PCYOX1L, MYO18A, PLTP, SRGAP1, HTR1F, HOXD9, ABCA10, SHOX2, DCBLD1, TASL, MEF2C, MGA, MACIR, KCNN4, DORIP1, ANO4, TYMP, ITPRIPL1, SLCO6A1, ADAD1, EMILIN2, LRCH2, MXI1, KRTAP21-2, RDH5, ZFC3H1, DAB2, SLC1A3, SIRT6, CROT, GPD1L, ZNF547, SYNC, PCBP4, HAPLN1, MTERF4, LOX, TNNC1, CITED2, GARNL3, ATF7IP2, CITED4, COG4, PBX1, PKDCC, GATA6, AR, MOSPD3, ABLIM1, SYT4, HDAC9, MYO1E, TMEM268, TSPAN14, POC1B, ZNRF1, PRKD1, KRCC1, NEDD9, CLIC2, TMTC1, GLUL, LYST, EGR1, NINJ1, KLF9, ERCC6L, MTUS2, UBQLNL, VGF, PIGK, IL17B, ITGB8, RAX2, CSGALNACT1, RFX2, ITIH5, FASN, RNASET2, KIAA0930, COTL1, DACT1, ANKRD22, PTTG1IP, GALNT6, EEA1, CLCA2, STN1, IL16, TENM4, PAG1, ZNF345, FADS2, CCPG1, NOM1, PLXNA3, KIF20A, BST1, CRIPT, NUPR1, SH2D4A, GPAT3, COL7A1, EPHB2, SLC17A3, MYL9, PTGDR2, RBM6, STRC, CLIC3, MC3R, BCR, FDPS, CD177, POU3F3, ATP6V1B2, MAOA, CYP27C1, AKT1, CHAD, CLEC2B, LRRC15, PF4, ADARB1, SPP1, CSRP2, UBE2Q1, TRAPPC2L, PRR7, LYN, FBN1, ACOT7, HOXA5, CTU2, IFNAR2, FABP3, FSTL1, USP18, ENAH, GAS1, PTPRN, CNST, BCAS1, FOXC1, SMIM29, SCIN, TOLLIP, CALR, BTBD8, HMOX1, BRWD1, CYP26A1, PRELP, HOXA6, INMT, CRYZ, NAF1, VPS72, C1orf198, KMO, SLC7A14, ACKR4, SLC23A3, CERS4, SLC20A1, BEND7, HIVEP1, LRRC43, ENOX1, MKX, BHLHA15, XCL1, OR51V1, ITGB2, QSOX1, DUSP4, INTS14, SOST, PAQR8, PRRG4, ICA1, NUDT18, TMPRSS11D, HOXC9, KCTD15, TSLP, NLRP14, LHX9, AXL, PKM, IFNA4, ZNF512, MMP11, RAP1GAP2, ARRDC4, ACER1, BANF1, USP49, ITGA6, RUNX1T1, RAD23B, MMP17, RGS3, PTGS1, HOXD4, GREM1, GFPT2, ZHX1, PCBP3, CCND2, BRSK2, OLFML3, CCND3, TBC1D1, MEST, PPARGC1A, FUNDC2, ACTA2, TNFAIP6, PHGDH, SCML1, OLFM1, HOXD11, APRT, ERAP2, PCNX1, DENND1B, BPHL, AHNAK, CD151, CEMIP, OR1J1, ABCC5, SMARCA2, SLC22A17, MLLT3, INSC, SF3B4, ARHGEF28, HMGA1, TRIM41, PILRA, BOC, PBXIP1, ACVR2B, GPAM, NMUR2, LRP1B, SERPINF1, SLK, OAS2, SH2B2, DIRAS3, C11orf96, EPOR, ZNF503, MX2, ZNF329, FXR2, CX3CR1, HHEX, APEX2, BHMT2, PSMD7, ETS2, ZNF766, MYRIP, DEFB1, PTGIS, VPS13B, NAV2, KREMEN1, GGT1, ARR3, LOC102723564, FSCN1, PDE4D, SUGCT, DDIT4L, UCP2, VEGFD, C3, SPINDOC, ATP6V0C, GPR174, TPM1, FAM47E-STBD1, LRRC8B, GTF2H5, TNFAIP3, PLAAT4, RFLNB, SDC2, PTGER4, VCAN, MCAM, NDST2, NALF1, IL7R, ABCA6, PXDC1, GNG2, PF4V1, GSTT1, UGCG, AKR1B10, PCDH19, FNDC5, CDC42EP2, AKAP6, NPIPB5, ITGA11, PPP2R2B, CD40, G6PC3, UBA7, ADAM23, COL4A1, TNFRSF11B, ARHGAP22, KCNK6, CRABP2, PXMP2, CACNA1S, GLUD1, BSN, ADTRP, ETS1, STC1, STAG1, COL18A1, ABCD1, DHTKD1, TNFSF4, NMNAT3, SPOCD1, HMGA2, KCTD10, S100A3, SELENOP, TMEM131, NRCAM, MAP3K5, TNFRSF10D, SULF1, CYTL1, CDKN2C, FETUB, SLC12A7, MS4A5, ROBO4, MFAP5, ACKR3, CCL26, HNRNPC, PODXL, USP10, TRHDE, VASN, STEAP2, SNX13, TTC7A, STRADA, PLA2G4A, MET, NDRG4, SPARC, ASPA, TSC22D1, FMN2, ARHGEF19, MLLT11, CASP2, PTX3, EXT2, NEK10, PGGHG, DOCK11, KCNJ15, STARD5, FABP5, F2RL1, STAT2, EDNRA, PRR23B, TMEM132A, RPS6KA3, EHD4, L2HGDH, LACTB, C8orf34, RASAL2, MYL5, PDZD2, ITGA10, MON1B, SLC40A1, FTL, EPG5, C1QTNF5, MTCL3, RASGRF2, STS, COL12A1, SGMS2, ASCL2, CYP2C9, NT5DC2, SGK1, TLR2, TUBB3, CRIP1, ECHDC2, MFAP3L, GRK2, ANKRD13A, RANBP2, KIF6, SLC44A2, AGPAT5, RTN2, ANO1, SMAD6, PTBP3, C11orf68, QPCT, ST3GAL4, BAIAP2L2, THAP9, ASNS, HTRA3, HENMT1, KCTD4, ALPK2, BMP2K, IL7, GRPR, SLC31A1, KNL1, EPB41L3, C6orf132, CHD3, SERPINE2, RSRC1, HOXD10, HYCC2, IL6, POLL, GREM2, SNAI2, PPP6C, LAYN, CDA, CORIN, JDP2, CFAP54, EPHA4, TAFA2, CRYAB, CCDC136, SERTAD2, FARP2, RNF182, ZBTB37, NECTIN2, P4HTM, ICOSLG, ZBTB16, DCTN1, TLK1, ACTN4, S100A10, MICB, TRPA1, RGCC, BEX2, BIRC3, STK38, GPM6B, TPBG, EFHB, MN1, LUC7L3, HARS1, DOK5, COL6A2, NATD1, ID2, GINS2, AFF3, OR13C4, TBC1D32, YWHAE, MT1X, CDCA7L, SV2A, PREP, NBEA, RDH16, SLC35A4, RAC2, NAGS, MEIS1, FYCO1, OSBPL8, PENK, DSC1, FAM89A, UAP1, TRNP1, TDRD6, GJD3, PARP8, ZNF792, H1-1, UPP1, ANKRD37, PDZD8, CKB, PIWIL4, DAPK2, C8orf44-SGK3, NIPAL2, RHBDF1, MT1A, SSTR1, CIT, GPAT2, MB21D2, DKKL1, PPP1R14A, VXN, FIBIN, ZIK1, WNK1, ZDHHC17, GPRASP1, PLPP1, LYPD6B, JMJD7, TBXAS1, RNF180, UNC5B, ADAMTSL1, HSPB2, CES4A, CFH, TMEM201, P2RX7, ZCCHC12, ARHGAP29, FLVCR1, ASPM, VWA5A, FNIP2, NSDHL, HAND2, ASPN, ITGA8, AP1B1, NTM, LYPLA2, PFKL, CXCL5, FKBP10, PIGA, ERVMER34-1, RNF217, MGP, IL36R, NIBAN1, QRICH2, CNKSR1, PRKCA, OGN, SERPINB7, NABP1, ZNFX1, DIRAS1, CENPT, WDR54, CYP4F11, RCN2, FNDC4, LMCD1, ZFPM2, SESN3, FBXL2, OR13C3, VAT1L, LAMA5, SVIL, ENDOV, ATG9A, ECE1, VAMP2, PAX2, SPINT2, CEBPG, GKAP1, GNL3L, BTBD3, APPL2, GAS7, TMTC4, GLYR1, RAB11FIP2, DRAM1, MAPK11, PI16, FRK, EIF2B2, SZT2, C1orf115, RRAS2, ULK3, STK31, STAT5B, ASS1, SLC7A11, GOLGA8B, LRMDA, MAN1A1, TECR, TM6SF1, TENM3, SRPX2, CREM, ITGA1, CLSTN2, DEFB110, EPHX4, GLIS1, ZNF334, KCNJ8, TPGS2, STK32A, IQGAP3, ZCCHC2, LECT2, HIF1A, IL1RAP, FBXW7, PER1, GK3, SNAPC2, LRRC1, NTSR1, MAP3K7CL, PXYLP1, CXCL6, ALG12, ADPRM, NOX4, CH25H, EVA1C, OMA1, LRRC66, TRMT2B, TBC1D15, SNCA, MMP1, RPL13, STX3, LPIN1, IL13RA2, GPR143, RAD52, TMEM106C, SIGMAR1, CARD9, MFGE8, SCG5, DYRK2, ISLR, SCD, EVL, PNPLA6, NUAK1, MC4R, SPOCK1, OR2T6, ZNF267, CYB561, SLC35E2B, MAGEA9B, SHROOM1, NKAIN3, KLF6, NAPB, DCP2, TPD52L1, EPHA2, MMP13, OR14A16, PTPRD, PLAUR, STAT4, CADPS, CDC14B, KRT13, CCDC14, PCK2, TNFRSF21, SALL2, EIF3CL, NTF3, KHDRBS3, NMB, DHCR7, ASB9, ZBTB44, ST6GALNAC5, MRC2, SLIT2, SVEP1, THSD1, CMTM8, BCL2L1, PPP1R3C, EDDM3B, C5AR2, BSG, IFRD1, MAPK10, RELA, SMYD3, PCDHGA8, KIR3DL2, TMEM123, ZNF81, RHBDD2, PLAAT3, CLSTN1, CCDC198, ZNF521, DLL4, LMBRD1, CHRNA3, PHC2, ECSCR, MAGI1, ASCC3, TTC39C, ZNF300, THUMPD3, DLX2, SCUBE3, ERCC6, TULP3, CDK2AP2, AFAP1, AFG2B, PHLDA2, IHO1, OMD, ABLIM3, ZIC1, EDC4, TTLL3, PDLIM5, DGCR8, TRMO, VSIR, SQLE, NEDD4, PJVK, FOXF2, MICOS10-NBL1, FOXO1, ADAM32, GPR3, MYBL2, KCNIP1, TMSB4X, ARAP3, CLCN2, LRIG2, TIMP4, MSN, DEFB136, TNIP1, ID4, SCAMP5, ODAD1
Column: 41598_2018_37291_MOESM2_ESM.xlsx-HDDPCs_vs_fibroblasts-Unnamed_8
Caption: Supplemental Dataset

Genes (1468): HOXD9, TFRC, ERCC6L, BRINP2, LCE2C, PSMB10, NIM1K, MACROH2A2, NECTIN1, FAM20A, ABCC4, PLAC1, SH3KBP1, RBP1, KRABD5, BFSP1, SLC8A1, LMBRD1, BHLHE40, PMP22, GDF15, DPYSL4, CARD19, SERPINI1, HOXA7, TNFRSF21, PDLIM7, COL4A5, IL6, PF4V1, PDK4, ANTXR2, PDCD1LG2, LCA5, ARAP3, SYCE1L, DPEP1, LOXL4, SACK1E, MORN5, FAR2, CFAP54, SHOX2, PLCB1, CNTNAP3B, AKR1C2, KCNC4, CPED1, DMD, SYTL2, CDH18, LY96, ANGPTL2, HERC6, HSBP1, KCTD14, NEURL1, MNS1, GUCY1A1, ZNF521, HERC3, NLRP7, PGRMC1, GK, XG, LRRC74A, PODXL, BATF3, LGI1, RTN1, SFRP1, ANKRD11, NCR3LG1, LXN, MRPL43, FRK, SLC4A4, CYP2E1, DIAPH3, CD40, GOLGA8A, GBX2, PI16, NSD2, ACKR4, UPK3A, PHLDA1, ADGRG6, GCAT, DNAJB9, SPRED1, PLD5, CXCL6, TNC, SYNGR1, EPB41, TMEM132A, GCKR, FAM131B, PTH2R, MET, CD247, PTPN3, IGFBP6, CDH6, HOXD4, PDPN, RSPH9, TMEM131L, HLX, LGALS3BP, DNHD1, RGMA, SECTM1, CDCA7L, HEPH, PXDN, PDE1B, DRD2, SLC38A4, GALNT8, ARHGAP26, GNG2, CHSY3, ACKR3, PDE8A, PENK, CDKL1, NXN, ADD1, MRGPRX2, LRTM2, ACHE, CYP26B1, FLG, FKBP9, TMPO, CLEC4G, CFAP157, TDRD1, FOXF2, MN1, HOXB2, DENND5B, SPP2, CNTRL, FAM162B, DUSP10, ETV6, MB21D2, LRRC52, TES, CLCA2, SLC12A7, TNFRSF14, NXPE3, KRT18, ERAP2, STK26, STAT4, KRT35, ETV3, RSPH4A, GDPD5, ARL2, APOD, FAM228B, STAT1, OR51A4, TYMS, TMEM178A, MRAP2, FOXO1, DSP, ABCA13, FUCA1, NAV1, EMILIN1, NHS, SLC35D3, LEAP2, EREG, CALB1, EPHX4, TNFRSF1A, PF4, HSPB2, DLL4, PGM2L1, ZP1, PHLDA2, GK3, MAB21L1, RASL11B, TMPRSS12, CCDC138, TMEM26, FCRLB, RHBDF1, RASIP1, ICAM1, HSD17B12, CMTM8, PLEKHA5, ALDH1A1, MYLK, PAPLN, PARP12, EP400, CCDC80, DIRAS2, CES4A, UBE3D, OR4D1, CDC20, LNX1, ABRA, NR3C1, RAB27A, CD14, WWC3, CHI3L1, SPATA13, ATL1, ACTG2, TRPV1, LRRTM2, LRP4, CCNA2, NMI, PRDM15, KCNB1, JMJD4, COMP, ZMAT1, MMP13, PITPNC1, ZNF483, HOXC9, GALNT7, SHFL, DNAJC12, HIP1, PRICKLE1, ROBO4, RFLNB, DMPK, EVA1A, TACR1, PDLIM3, KIF14, DTX3L, PALM, VASN, ANO9, SMS, MCL1, LRRC19, PRAG1, UFSP2, STK10, GPX2, TBX15, PRSS23, ITPKA, MCM8, RAC2, CCDC169-SOHLH2, MYBL2, REN, TTLL6, GULP1, EGR4, LCE2B, RNF175, BMP2, XAF1, OTUD7A, SPRY3, ATF7IP2, EHD3, MC4R, RHBDL2, HOXD11, CORO2B, CCDC181, TPST1, HMMR, CHST11, SVIL, LTV1, KIF20A, CDK5R1, FAM110B, HDHD2, CEACAM3, IRX1, EPHB1, GPX1, ZSCAN18, FNDC5, PTPRCAP, ENDOV, HSPB7, PMEPA1, CABCOCO1, SLC16A6, ABCG1, TLCD4, NANOS1, F10, ITPRID2, RAB19, ITGA6, TRDN, CAPG, TSPAN15, TSPAN10, PELI1, RGN, RGS7, PCBP3, TAPBPL, MCTP2, SAMHD1, CDCA8, CDKN2B, CLCN1, RCAN2, THEM4, VEGFD, C1R, CDC45, PFKFB4, KCNK1, AREG, EHHADH, RBL1, ADAMTS5, ANKRD7, IGFBP3, TMEM140, NOG, NLRP1, TCEAL7, HHEX, PDGFRA, SOX2, LOX, CEP15, SEMA6D, IRS1, HNF1B, IFIT1, FGD4, LARGE1, C4BPA, NMNAT3, ADARB1, TDRD9, BORA, PDILT, MFAP5, KRT19, COL18A1, KCNQ5, MOXD1, TMCC3, SLC9A9, PKIA, DDAH1, HOXA9, CLEC1A, EYA4, FBLN2, FHAD1, GTPBP1, DENND1A, KLK2, DEPDC1B, FUT8, NCOA7, RCN2, CENPM, ELMOD1, ALPK2, ZNF396, MLH3, BCAR1, HPCAL1, CDCA3, PLEC, SLIT2, PRSS57, IRF1, RBBP4, RAB27B, RAB36, CPT1C, CD274, RNF150, OIP5, ACTN1, SLC23A3, SLC16A3, AP4B1, SMAD7, USP18, B3GALT2, MECOM, HMOX1, NUF2, WLS, LAMB4, CSGALNACT1, BIRC3, PRKG1, OGFR, ADAMTS9, PANK3, SCIMP, NRN1, ARHGEF39, CTSC, SERPINB7, SERPINB2, SLC16A4, KRTAP5-6, IFFO1, BACE2, MAP3K5, PLGRKT, GAREM1, FGD6, AKAP7, MACF1, NAP1L3, PRLR, BTG2, SLC39A8, PAPSS2, RAB12, LIMS4, OAS1, RUBCNL, NMU, DEFB136, C5orf46, PXDNL, TMTC1, EIF2B2, MAP7D2, OPN4, TNNC2, TRIB2, C1orf54, CPLX1, MYL1, SATB2, IFNG, CYP19A1, EFNB2, THEMIS, GASK1B, ENPEP, OSR2, PRXL2A, ARHGEF40, TFAP2A, DUSP6, KCNJ6, DNALI1, F13A1, NDN, FGG, PDXK, MYO1D, IRF7, CRIP2, MMP14, DDX60, SLITRK6, EEF2KMT, ZNF704, CDH10, IFIT3, CORO6, PCLAF, DOK5, XKRX, EFHC2, ABCA3, PLBD1, MIMS2, IGFBP4, TSPAN6, C2orf66, TSC22D1, NCALD, CERS4, SMR3B, DPP4, C3orf52, PTN, VSNL1, UTS2R, OSBPL10, CMPK2, KLHL5, EIF5A, SGCG, NPPC, RIMBP2, HPGD, GSAP, C11orf71, XRCC2, C3AR1, CYP7B1, SLC20A1, CTSB, PNN, PPP1R3C, SHANK3, THBS2, S100A8, TSC1, NPR3, MYL2, COLEC12, ACAN, NTF3, MTSS1, DSG4, BEX4, CPXM2, STPG3, ZMYND10, CH25H, KCTD12, VCAN, IFIT2, TRIB1, LRRK2, USP2, SLC16A9, SOX4, TMEM156, ZNF689, ZDHHC2, PSG8, ABCA5, GJA1, LIMD1, RFTN2, MBP, MCM7, SCAMP5, RASL12, P2RX6, RAD54L, VIPR1, CSTA, TPD52L1, BGN, FMN2, RIPOR3, PIAS2, ENOSF1, JUP, PDCL2, VCAM1, MUC5B, SPTBN5, HSPG2, IL20RB, GSDME, IL4R, VAMP2, CYBB, RBPJ, SESN3, CHCT1, CMTM1, GRIN3B, GPM6B, TEK, PDE1C, CCRL2, PLAAT3, BEND7, DEFB107B, NATD1, NKX2-6, CEP55, CXCL5, MXRA5, PIERCE2, TTC39C, FOXL2NB, CD8B2, DLGAP5, TBC1D8, IRGC, HDAC9, KCTD15, EMX1, TBKBP1, SCUBE3, SCN2A, LYN, GLG1, TM4SF1, TMT1A, RNF157, BDKRB2, PLPP1, ADGRG2, ARL4C, MMP12, KCNS3, PSG5, WWC1, RNF152, TXNDC16, BMP4, F2RL1, DBNDD1, DCBLD1, PLAU, EPHA5, INSIG2, RXRG, LCE2A, HOXA5, PDZD2, AFAP1L1, CYP39A1, TMEM63C, ANOS1, ZIC1, HAGH, STMP1, BRD3, IER5L, FBLN5, A2M, FUT6, G0S2, MEGF10, PID1, SETD6, ADORA2B, OXTR, GRTP1, NAALADL2, OR9I1, SH3PXD2B, EFCAB13, NPTX2, AHNAK2, CNTN3, EBNA1BP2, CYGB, PLAC9, NCAM1, CXCL8, GKAP1, FGF7, GDF3, PNKD, CXCL3, PLD3, CNGA2, KCNJ8, AGTR1, SLC38A11, ADAMTS18, PCDHA1, TLR1, RECK, STON1, ADGRL4, JHY, SKP2, ITGA2, RRAGD, FOXR2, DNAJB4, ZNF302, SNED1, ALCAM, ZNF385D, MMP10, SERPING1, BPIFC, LRRN3, EFNB1, ARHGAP28, ISLR, ENAM, MX2, IFIH1, TM6SF1, SKAP2, METTL2A, RNF213, THSD4, FHL2, TGFB1, VSTM4, TMEM97, KCTD4, LPIN2, ANPEP, HOXB4, CENPP, GPSM2, SRPX2, FBLN1, COXFA4L3, NME9, NETO2, VEGFA, SLCO2A1, DMAC2L, XKR4, ENOX1, PARD3, PIMREG, BGLAP, CCNA1, CD83, HOXA10, RAD51AP1, METTL14, TSLP, FERMT1, RPLP0, GPR12, SHOC1, PGCKA1, SKA3, PLAT, NEK10, WWOX, TARDBP, ZNF880, OR5D18, KANK2, CD82, VPS13A, SH3RF3, DRP2, AQP9, CLU, ABTB3, DNAJC5G, PLCL1, SNAP25, CRYBG1, NAV2, STOML3, CPE, CHST15, ACTN3, CPM, SYT4, SNTB1, CD70, DKK1, MMD, STARD4, PCDH9, AVPI1, ARID3C, HOXC5, CENPQ, NPAS2, CRYAB, KCNT2, WASF3, TNFRSF11B, GIPC2, VSTM2L, FLNB, LAPTM4B, BCL3, ASPN, TIPE3, RTKN2, C1S, KCNN4, CLSPN, ANKRD22, NEFL, SLC25A27, TNFSF4, FYCO1, RCBTB2, NUDT13, LPAR6, TRIM13, CD24, VPS9D1, KLHL35, GDPGP1, PARP9, KNDC1, TUBG2, PODN, EPB41L3, KSR1, MATN2, FAM216B, MVB12B, CYTH3, PRELP, DLL3, RHOJ, PTGES, CHRM1, PTX4, XPC, ITM2C, MMP1, CCN1, IGFBP5, FAM13A, TNFSF11, NINJ2, SULF1, ADGRL2, PNLIPRP1, RBMXL2, IL13RA2, PTGFRN, BCL2A1, ACTR3C, PARP14, GRM2, ASPHD1, OASL, POT1, HCRTR2, CD177, SORBS2, MCM4, TRIOBP, PEG10, CASP1, GALNT14, DNER, RPL27A, LRFN5, IGSF6, ERVH48-1, LGR4, SERPINB9, ARSL, DUSP4, CLPB, NAP1L5, ASS1, CD9, TNFRSF19, SLC6A15, SERPINA11, CALCRL, LYPD6B, FBXO32, ZBTB16, MGARP, TEC, SNAI2, LACTBL1, TBX18, CYYR1, OCM, DHRS3, PLPPR5, NACAD, RPP40, GUCY1B1, ZNF610, AGRN, LPAR1, EPSTI1, EDNRA, FRMD6, KIDINS220, ADA, INO80C, C19orf73, WNT5A, EVI2B, PRSS3, STK32A, KCNG1, HOXB8, HNMT, TSPAN18, DAP, INSRR, DUSP1, LRRC17, KCNMA1, HOXB5, CXCL12, LYPD1, LRMDA, PTF1A, RUNX3, PCDHB7, SDR42E1, HABP4, GEM, ZNF81, FOXS1, RAD52, RNF24, ALKAL2, TMEM154, SIPA1L2, ACVRL1, AKAP11, STBD1, PSD3, IRAK3, IL1RAPL1, OR10G8, VAV1, HIVEP2, FBXL2, DSC1, SHCBP1L, CLSTN2, PTHLH, SHROOM2, HTR2A, LRRC2, SACK1D, PRIM1, FAM149A, SMPD4, MEIS1, FBXO6, SAMD9L, SLC7A2, A2ML1, NOX4, SCN9A, HENMT1, DACT2, CLEC14A, PPP1R3A, HCLS1, PAK3, CCDC68, APOL4, KCNMB4, GBP1, TOX2, MYO10, ECSCR, VRK3, SH2D5, HCAR1, APCDD1L, CASQ2, FAM180A, DNAAF11, SHC4, ASIC1, ACVR2B, NPR1, SLC7A7, LACC1, AKR1C3, WNT16, KRCC1, RASSF4, BTBD19, CFHR5, IFI6, OLFML2A, VNN1, SH2B2, TRMT6, KANSL1L, HTRA1, PLEKHH2, CLIC6, PARP8, FAM241A, BPGM, IL22RA2, F2RL3, TMEM176B, PRKAR1A, RGS20, GYPE, HOXA1, PLCL2, MAB21L2, OR2T6, LRRC34, PDE4D, YPEL1, FNDC4, IFI35, ANKRD65, SKA1, SEMA4A, VLDLR, PCDH19, SH3BGRL2, SMCR8, CIDEA, ELAPOR2, RFT1, SCARA3, SLITRK1, OR4K13, APPL2, CD34, THSD7A, MICAL2, SGK1, B4GALT1, FAM114A1, GABRE, ANO7, CHRNA1, ADRA1B, TYRP1, LRRC43, ARHGEF28, CCDC77, PRSS12, COL7A1, EPS8, ADTRP, HMGCS1, VWA5A, WNT7B, HSD17B1, FCGRT, DNTT, PLAAT4, HGF, UGT2A1, RPS26, PRRX2, SOCS3, ITGA8, TMEM158, APOL6, SOCS5, HAND2, STK17B, LAMA2, RGS1, SGMS1, BOC, RCOR2, TMEM100, PTPN13, ST8SIA5, NIBAN2, COL10A1, SPON2, MYH15, GAL, PCDHB2, TRPA1, PLPP7, IQCF3, BTBD3, BMP10, MICALL1, AMIGO2, NETO1, NDOR1, C12orf57, TMEM201, EML1, MAP1LC3C, OAS2, HOXD13, SRGAP3, PTPRU, MALL, ABCA6, TAGLN3, RAI14, HAP1, STXBP6, IFI44L, FBXW10, NRG1, ICOS, HOXA6, PLSCR1, SLC60A1, SH3BP1, P2RX5, STC1, COL5A1, PSG7, GLIS1, SMIM3, KRTAP1-5, ZNF83, IFITM1, HIF3A, ERICH5, FRY, KCNE4, LOXL2, CADPS, SLC39A12, KRT6C, VAV3, MAN2B2, DLX2, CYSTM1, MYH9, EMX2, RGS16, GDPD3, SLC24A3, SALL2, PLEKHH1, MPP2, KYNU, DNAI2, SAPCD2, EBF4, AQP1, VXN, TNFAIP6, SSTR1, KRT6A, FAM107B, C3, CX3CL1, FOS, FBXW12, CBLN2, KLF5, MBOAT1, IRF9, TCF4, SOX6, ID1, DOCK4, COL11A1, PKIB, PRODH2, FAM89A, CCL26, BEST4, LAMC2, NALF1, BCL9L, GYG2, LOC102723996, AKR1C8, CDKN3, TDRP, AGTPBP1, HERC5, HEYL, TLR2, MMP8, GMPR, RGS2, TBX3, HMSD, SHROOM1, KLHDC9, SEZ6L2, ASPM, PEX5L, SYCN, ANKRD1, SNTG1, ANKRD34A, PKD1L3, GJB3, ABCC9, NCF2, FLVCR2, INHBE, SYNGR3, TRNP1, GPR37, GPAT2, RAP1GAP2, HHIP, SLC25A4, ZFHX3, NUP98, TCTN1, ABCA1, MEIS2, APLNR, EPHA2, PSME1, MEF2C, RIPK3, COL19A1, BST1, EEPD1, UTP25, LDB2, INSIG1, FPR3, GLB1L, TSPAN13, H4C9, IGF2BP2, KIT, SMAD1, GOLGA8B, TAGLN, PAQR8, GAS1, PPP1R9B, MOCOS, MCUB, TLE1, GLP1R, TICRR, ZNF474, FRMD5, ISG15, DNAI3, SLC30A8, UBALD2, MMP7, ABLIM1, ENO2, ABHD12B, SPACA5, ISYNA1, NKAPL, THSD1, TFAP2C, CD163, ANKH, SAMD9, LRCH2, GNG3, SEPTIN6, MEDAG, MPHOSPH6, FANCD2, DCX, PCDH18, PDGFRL, CSNK1D, SCGB3A2, LTBP3, ADAMTSL1, CD36, CDKN1C, HOXB7, CHPF, SAV1, GPR176, PRXL2C, HS3ST4, RSPO3, DEPTOR, TACC1, RAPGEF2, TIMP2, PCOLCE2, ETS2, LMCD1, ST3GAL5, THNSL2, SCD5, BMP3, CD109, GSC, FOLR1, SNCG, PLEKHG3, LPAR3, BSN, TSTD1, FAM171B, TAF4B, SNAI1, CALHM6, CXCL2, HSD17B2, MREG, SERPINF1, BAALC, CFH, PTGDS, GPR87, TRIM55, TBX2, TGM2, VAT1L, ATP1A2, ABHD2, IFNK, TROAP, ZNF589, IFITM10, TMPRSS11D, AGFG2, AKR1B10, HOPX, DIPK1B, NTM, TFEB, SLC35G1, PPARGC1B, DBF4B, CASP4, HEXD, BEX1, MORN4, LBH, THRB, STMN2, ITGB3BP, DOCK9, GINS4, PLXNA1, ANKRD18A, AEBP1, NINJ1, UNC5B, GMFG, CHAC1, OLFML2B, EYA2, FAM20C, ARHGDIB, ALX1, SLC14A1, HTR7, TEX36, GNG7, HOXD8, ERO1B, RAMP1, CADM3, CCNB2, PDC, UHRF2, ZNF415, PABPC5, ATP10A, RSRP1, GOLM1, RASGRF2, C1orf198, LITAF, PLIN2, HTRA3, SCIN, TUSC1, CSPG4, ZNF239, CLTRN, BNC1, GRIA3, MYD88, NMNAT2, EBI3, ALDH1A2, SERTAD3, TM4SF18, GCNT3, TMEM37, ZWINT, ENPP4, CSRNP1, PGS1, ALDH1A3, LURAP1L, MX1, HOXC8, CTSS, PIGA, ABI3BP, QPRT, EDIL3, TNIP3, ISG20, TMEM51, CTLA4, BEND4, INS-IGF2, PLOD2, TENT5A, COASY, XRRA1, L1TD1, PSG3, PCOLCE, UCP1, ALPL, FST, NFE2L3, F2R, ALDOC, PSMB9, TNFSF13B, GFPT2, LGSN, HOXD10, RAPH1, PLEKHF1, FRRS1, FLYWCH1, PTGFR, MSX1, BEX2, TRIM47, TYMP, DCT, IL19, AMPD1, LHX8, INMT, ZNF804A, EID3, ZACN, RRS1, RGS4, ULBP1, ZNF135, PDE5A, CFAP96, CDA, SETMAR, BAIAP2L2, TMEM35A, BST2, PCDHB10, SPP1, EPHB2, DIO2, EPHA4, GABRG3, OLAH, MTBP, POLE2, CCDC34, MMP2, FHIT, PRR16, PTPN22, ADAM23, SOSTDC1, CASS4, PODNL1, WWTR1
Column: 41598_2018_37291_MOESM2_ESM.xlsx-hiTSC-D_vs_hiTSC-F-Unnamed_5
Caption: Supplemental Dataset

Paper: PMC6365514 (part 4 of 5)
